Paper: PMC8226259
Gene lists read by software from the paper's tables and supplementary files (Rummagene). Names were converted to human gene symbols, whatever the organism studied; row order is not kept.

Column: Table_5.XLSX-gene_diffsig0_8_cox-Table_S5_Univariate_analysis_about_DEGs; Table_4.XLSX-gene_diffsig_logfc_0_8-Table_S4_DEGs_between_cluster_1_and_cluster_2
Caption: 22 genes that could be used as an independent prognostic signature (Figure 4B and **Supplementary Tables 5**)  Click here for additional data file
Genes (105): ACTG2 ADAMDEC1 ADGRG7 AIM2 ANKRD22 APOD ARHGEF26 ASB5 ATP1A2 BATF2 BCHE BCL2A1 BIRC3 C3orf70 CALHM6 CASP1 CCL20 CCL5 CD274 CD38 CD8A CNN1 COXFA4L3 CRTAM CXCL10 CXCL11 CXCL13 CXCL9 DES ECRG4 EPHA7 EPSTI1 FABP4 FBXL22 FOXP2 GBP1 GBP4 GBP5 GNLY GPR171 GZMA GZMB GZMH GZMK HCAR3 HLA-DQA1 ICOS IDO1 IFI44L IFIT3 IFNG IGK IRF1 ITGA7 JCHAIN LAG3 LAMP3 LMOD1 MAMDC2 MMP12 MYH11 MYL9 MYOCD MZB1 NKG7 NRXN3 OAS2 OASL OGN PDE9A PDZK1IP1 PEG10 PGM5 PLAAT4 PLN PPP1R14A PPP1R1A PPP1R3C PRF1 PSMB9 RBPMS2 REEP1 RSAD2 SAMD9L SCN7A SCRG1 SERPINB7 SIRPG SLAMF7 SLC6A14 SLC7A2 SMOC2 SMPX SYNM SYNPO2 TAC1 TAP1 TCEAL2 THEMIS TNFRSF17 TPM2 VIP WARS1 ZBED2 ZBP1

Column: Table_1.XLSX-Sheet1-Table_S1_Oligo_sequences_used_in_the_real-time_PCR
Caption: Green-based real-time PCR analysis. The primers used in real-time PCR assays were listed in **Supplementary Table 1**  Click here for additional data file
Genes (11): CASP1 CASP3 CASP4 CASP5 CASP8 GSDMB GSDMC GSDMD GSDME GZMA GZMB

Column: fcell-09-676485.nxml--Gene
Caption: to build a pyroptosis-related signature score which we named the “PS-score” (Figure 4D and **Table 1**)  Pyroptosis-related signature score (PS-score)GZMBRBPMS2CASP1TAC1TPM2GBP4lambda.min = 0.07557829
Genes (6): CASP1 GBP4 GZMB RBPMS2 TAC1 TPM2

Column: Table_6.XLSX-Sheet1-Table_S6_Multivariate_analysis_about_DEGs
Caption: could be used as an independent prognostic signature (Figure 4B and Supplementary Tables 5, **6**)  Click here for additional data file
Genes (82): ACTG2 ADGRG7 AIM2 ANKRD22 APOD ARHGEF26 ASB5 ATP1A2 BATF2 BCHE BIRC3 C3orf70 CASP1 CCL20 CD274 CD38 CNN1 COXFA4L3 CXCL11 CXCL13 DES ECRG4 EPHA7 EPSTI1 FABP4 FBXL22 FOXP2 GBP1 GBP4 GNLY GZMA GZMB IDO1 IFNG IGK IRF1 ITGA7 JCHAIN LAG3 LAMP3 LMOD1 MAMDC2 MMP12 MYH11 MYL9 MYOCD MZB1 NRXN3 OAS2 OASL OGN PDE9A PDZK1IP1 PEG10 PGM5 PLN PPP1R14A PPP1R1A PPP1R3C PRF1 PSMB9 RBPMS2 REEP1 SAMD9L SCN7A SCRG1 SLAMF7 SLC6A14 SLC7A2 SMOC2 SMPX SYNM SYNPO2 TAC1 TAP1 TCEAL2 TNFRSF17 TPM2 VIP WARS1 ZBED2 ZBP1
